Paper: PMC5685311
Gene lists read by software from the paper's tables and supplementary files (Rummagene). Names were converted to human gene symbols, whatever the organism studied; row order is not kept.

Column: npjgenmed201632.nxml--Gene
Caption: patient has been diagnosed (e.g., variation in an AD gene in an AD patient; **Table 6**)  Genes associated with amyotrophic lateral sclerosis, frontotemporal dementia, Alzheimer’s disease, Parkinson’s disease, or vascular cognitive impairment as represented on the ONDRISeq targeted resequencing panelAmyotrophic lateral sclerosis/frontotemporal dementiaALS2ANGARHGEF28ATXN2CENPVCHMP2BDAODCTN1FIG4FUSGRNHNRNPA1HNRNPA2B1MAPT/STHNEFHOPTNPFN1PNPLA6PRPHSETXSIGMAR1SOD1SQSTM1TAF15TARDBPUBQLN2UNC13AVAPBVCPAlzheimer’s disease/mild cognitive impairmentABCA7APOEAPPBIN1CD2APCD33CLUCR1CSF1RDNMT1ITM2BMS4A4EMS4A6APICALMPLD3PSEN1PRNPPSEN2SORL1TREM2TYROBPParkinson’s diseaseADH1CATP13A2 (PARK9)DNAJC13EIF4G1FBXO7GAKGCH1GIGYF2HTRA2LRRK2MC1RNR4A2PANK2PARK2 (PRKN)PARK7(DJ1)PARLPINK1PLA2G6PM20D1RAB7L1SNCAUCHL1VPS35Vascular cognitive impairmentABCC6COL4A1COL4A2HTRA1NOTCH3SAMHD1TREX1
Genes (76): UBQLN2, GAK, PM20D1, SNCA, ALS2, UNC13A, HTRA2, GCH1, FUS, SETX, TYROBP, GIGYF2, NEFH, VAPB, ADH1C, DCTN1, PSEN1, SQSTM1, PANK2, PRPH, DAO, PICALM, CD33, ATXN2, SIGMAR1, TREX1, HNRNPA2B1, MC1R, DNMT1, OPTN, HNRNPA1, COL4A2, BIN1, ANG, COL4A1, PLA2G6, PLD3, PNPLA6, PFN1, NOTCH3, VPS35, LRRK2, CR1, CLU, CENPV, FIG4, TAF15, PARL, PRNP, FBXO7, GRN, VCP, APOE, MS4A4E, ABCA7, UCHL1, PINK1, CHMP2B, ITM2B, SORL1, SAMHD1, CD2AP, PSEN2, ARHGEF28, MS4A6A, ABCC6, TREM2, EIF4G1, CSF1R, RAB29, DNAJC13, SOD1, TARDBP, APP, HTRA1, NR4A2
